Source: Rummagene, which extracts columns of genes from supplementary tables. Genes are given as human symbols even where the study used another organism, and not in the table's order.

Genes (9): SPINT2 RASA1 TNFRSF14 IL36R PTN MAPK9 APP RELT PAPPA
Column: fimmu-13-853778.nxml--UrineProtein
Caption: Mann Whitney U-test at P < 0.1. Of the remaining 14 proteins, listed in **Table 2**  Urine proteins that were positively correlated with urinary creatinine but were invariant between LN patients and healthy controlsHVEMBMP RIIDectin-1SPINT2RELTCLM6JNK2PAPP-AHSP70 protein 8PTNElafinIL-1Rrp2RASA1APP

Paper: PMC9237323
